Paper: PMC10692917
Source: Rummagene, which extracts columns of genes from supplementary tables. Genes are given as human symbols even where the study used another organism, and not in the table's order.

Column: mmc2.docx-3-Gene_name
Caption: Multimedia component 2
Genes (10): GSTM3, SLC25A5, ALDOB, FBP1, S100A2, MIOX, GPX3, PCK1, LDHB, ATF3

Column: mmc1.csv--Unnamed_0
Caption: Multimedia component 1
Genes (1622): NDFIP1, RAB2A, SEC61G, PNKD, BCKDK, ZDHHC12, SCAMP2, CEP290, HSPE1, TRAM1, DYNLRB1, ATRAID, RSBN1L, MANBAL, AOC1, RALY, TSTD1, TAP1, BTG2, GRN, POLR2K, LAP3, NDUFA11, EEF1A1, KTN1, HOOK1, DNAJB9, SNRPE, CLDN10, MACC1, PLSCR1, SEC61A1, GTF2H5, PHLDA3, ATP5F1E, WASHC1, CKLF, TIMM8B, SMIM15, DECR1, NARS1, MPP1, BHLHE41, ATP5MJ, NDUFAF3, UBR4, MXRA7, POLD2, EIF3J, PRDX5, USH1C, HMOX1, AUP1, EIF3F, TMEM43, HLA-DQB1, COQ4, RERG, IL6ST, HAUS7, SNRPN, GABARAPL1, HES1, GLO1, SPCS2, FKBP10, GSTO1, PFDN4, ENO1, TCIM, ACOT13, ATP6AP1, SCARB2, KIF12, PLD3, HSD17B10, ATP5PF, LEPROTL1, P4HTM, UQCR11, EIF3D, MT-ND3, SEC11C, RAB34, NPC2, CD164, AKAP12, NEFL, MMP7, BCAS2, AKR7A2, ALDH1A1, ABHD14B, RPL7, NBDY, TSPAN4, SLIRP, SVIP, TP53I13, CHMP4C, COTL1, SEC62, BPHL, TMSB10, RBPMS, PIM3, LRPAP1, LARP1B, PPP2R3A, CD70, MCUR1, BCAM, NDUFB8, H3-3B, MT-ND1, PRSS8, MT-ND6, BEX4, PLP2, PGM1, RRAGA, TMEM230, CFB, RRBP1, CAT, ERBB3, PLIN3, BEX2, RPS9, ID1, ANAPC13, PROS1, NCEH1, SLC39A14, MESD, ADPRS, IMMT, IRF7, LTBR, MRPL57, MRPL16, BCL2, DCTN3, CCNG1, MRPL52, FBP1, BICDL2, RHOC, TSPAN31, CRYL1, BHMT2, PPP1R14B, TMT1B, FKBP8, HLA-F, ANTKMT, CYSTM1, MGST1, NUDT22, BDH2, RTCB, DIXDC1, WDR1, NDUFS2, TMEM98, EEF2, TRAPPC4, GAPDH, NIT2, CSTB, ALDOB, RNF13, TMEM243, TNFRSF12A, UBE2L6, ALKBH5, PCMTD1, MRPL19, SH3BGRL3, PDE4D, ETFRF1, ESF1, EZR, RNF213, BABAM2, LPP, VDAC3, DNAJA1, SHOC2, C5orf15, ECI2, NAT8, RPL32, SEC11A, AMD1, PLIN2, JTB, HSP90AB1, PPP1R2, RIF1, G3BP1, COXFA4L2, MKLN1, POLR2J, RWDD1, SUCLG2, PSORS1C1, OAS1, HNRNPA0, BBOX1, TMEM205, IGFBP4, SMAGP, NDUFV2, LTBP3, KRTCAP2, HLA-DRB1, GGCT, CAVIN1, VAMP5, IGBP1, CCDC25, TMEM54, MDH2, IRX3, ANKRD37, PTGR1, HNRNPH3, AIF1L, COX6A1, WASL, HAGH, NDUFA5, SIGIRR, C1D, CHP1, NDUFS7, RPA3, ACAT1, TOMM22, PATJ, CREG1, GRINA, UBE2D3, CCT8, TIPARP, RPL38, PILRB, MT-ATP6, MLEC, MAGED2, HINT2, ARL6IP5, RNF181, ENSA, CLTA, COX17, AP2S1, SSU72, CYP3A5, MAPK1IP1L, HDLBP, HBA2, WWTR1, TSPAN1, ARPC1B, TMEM141, SPART, PSMC3, RPS26, CAPZB, AR, TMED9, ARMC10, CCDC12, BRK1, PLEKHJ1, MACROD2, C1orf35, CAPZA2, AKAP13, HSPA8, HNRNPF, TNFSF10, PON2, TBCA, RAB4A, HLA-C, EHD2, EIF1B, COX5B, MYL12B, UQCRB, TUSC3, CTSC, SPP1, MTX2, NOSIP, ASAH1, EIF3E, GPBP1, NDRG2, PSMC6, SPAG4, ST13, TRAPPC6A, PHPT1, RPL34, CA9, TCEAL8, SDC4, APOE, FBXO17, MTCH2, CHCHD1, TAGLN2, ATP5IF1, RTRAF, DDB2, PHB1, NFIB, ID2, SF3B2, DDT, SNRPD3, SSR4, RPS21, COX8A, ITGAV, FHL1, NDUFA9, SF3B6, SKP1, SUB1, TRABD2B, PSME1, SIRPA, HOOK2, PARK7, PIGR, MRPS15, SRP14, GALNT14, COXFA4, TCEA1, ASS1, ARF1, SLC25A6, GLS, MT1E, NDUFB3, KRT18, NQO2, POLDIP2, COX6B1, CAST, IL32, DNPH1, UACA, AP3S1, HLA-DRA, FABP6, RPL10A, HLA-A, ARL2, CHD2, TUBA1A, ADGRG1, CISD1, PMF1, SOD1, RAB11FIP1, SMIM26, CLDN4, SELENOK, PSMD14, RBCK1, SERPING1, EIF1AX, FXYD5, ZFAND2A, RNLS, BAG1, PRUNE2, PSMA3, NIPSNAP2, SLC34A2, ATP5MC1, SELENOS, TLE5, MGRN1, RPS6, RETREG1, ERGIC1, CHMP4B, S100A1, ZFAND5, CPNE3, ANPEP, NT5C, SPINT1, SSPN, SMIM19, SSB, SNRPB, PYURF, DNAJB6, PFN2, TP53I3, OSMR, MCL1, ANAPC16, LGALS3BP, FAM50B, NMRK1, SMYD4, TUFM, ANXA1, PIGT, CNOT4, SF3B5, EMD, ZBED11, UXT, VAPA, GGT1, VCAM1, NEU1, STAT6, FCER1G, APLP2, HDDC2, NUPR1, ZMYND8, ENO2, PDXK, TMEM47, B4GALT5, CLDN7, EVA1C, LDHA, HIBADH, NAPRT, EAPP, DHRS4L2, PVALB, HACD3, CYCS, PABPC1, HM13, PLXNB2, FCGRT, DENND2D, NDUFA10, UQCRH, M6PR, GSTA2, MAL, CBR1, CCDC146, TMEM18, LDAF1, PNRC2, PARP14, EGR1, RNASET2, RPL14, C1QBP, RPN2, TRIR, CTSB, MRPS6, FBXW5, DST, RHEX, FRG1, ADI1, AURKAIP1, ATP1A1, PSMB6, NOL3, FKBP4, NDUFA3, CNIH4, TMEM120A, ECHS1, PSAP, PEBP1, PRKCSH, ACLY, GTF2I, TMEM92, GATM, CPEB4, LYZ, PPP1R15A, TFPI2, GLUD1, MVP, WFDC2, PSMC5, PET100, CRIP1, COX14, LAGE3, RAB1A, CTSL, NUCKS1, MMP24OS, HNRNPA1, XRCC5, KARS1, BZW1, ZEB2, DCBLD2, B2M, ABHD12, GLYAT, SPTBN1, PLAGL1, KMT2E, H3-3A, TNFRSF11B, PCMT1, ITGB1, RNF144B, TIMMDC1, ACY3, NDUFA13, GINM1, AQP3, SDF4, EMC10, SERPINE2, BST2, SERPINB1, DSTN, ROMO1, PLEKHH2, SYTL2, COPS9, ATP5F1B, YPEL5, TALDO1, ITGA3, UQCC2, EPS8L2, COPS6, TGM2, CXXC5, PRDX6, DDR1, PKHD1, SSR1, TPM3, DEPP1, GPX3, MRPL18, COX5A, DDX1, SRSF5, TMED3, NDUFA6, MRPL43, DNAJC8, PIGS, CANX, BRD2, PTPA, PLPP2, CXCL16, MOCS2, SLC3A1, WASHC4, C19orf33, CAVIN3, MT-CYB, DDX5, OXR1, ATP5MG, IFI35, C3, HNRNPK, CAPG, HSPA2, NUCB1, ZNF90, EIF3K, CALM2, PRR15L, HMGCL, IGFBP6, TMED2, DDIT4, ITGB1BP1, MCFD2, LPAR6, CAMTA1, MRPS12, CNPY2, PCK1, MCTS1, NME3, MRPS28, DDX3X, FTH1, MRPL15, CHCHD5, VPS26A, TMED1, C5orf46, IDH2, RPL3, ARF3, DUSP1, H2BC5, PNCK, CD59, MYDGF, BCAP31, GHITM, CCNL1, TNFAIP6, CLIC1, BCAP29, RDH5, RASSF7, RARRES2, YPEL2, HNRNPH2, ETFA, RPL36AL, NAP1L4, SAA2, ZFP36L2, ATP6V1E1, SQOR, STRAP, TAPBP, UGT2A3, IDH3G, HNRNPA3, TCP1, LPGAT1, NDUFV3, HLA-DPA1, TNFRSF14, SNX7, C12orf75, DOK4, GPX1, COA3, MRPL33, COX11, SPATS2L, NDUFS6, PKIG, CCNI, MT-CO3, RNF167, FIS1, HIF1A, NDUFAF8, RAB5C, SNX3, DERL1, POR, NDUFB5, SLC25A3, SINHCAF, SKIC8, BSG, MPHOSPH8, TMA7, TMUB1, OSBPL8, SRSF3, DYNC1I2, SEPTIN7, EPHX2, PPP1R7, PPIE, SAP18, FUNDC2, HNRNPC, SNRPG, RPL15, PNPLA2, RIDA, ABCC3, SUMO1, CARHSP1, NPEPL1, SPCS1, PTS, AQP1, SULF2, EIF5, PAX8, SRSF4, SRSF1, CRLS1, CD74, PGAM1, ATP5ME, PDZK1IP1, FXYD2, TUBB, ARL3, GTF2A2, TBL1XR1, P3H2, LAPTM4A, EFEMP2, UGP2, RAB42, AP1S1, SLC25A11, NNMT, PTPMT1, HIGD1A, ACTR10, TRIM47, COPS8, SLC37A4, DDX24, RHOBTB3, ANXA5, SLPI, GNS, RBMX, LACTB2, SMCO4, OGA, AEBP1, MRPS35, IER3, SYAP1, PHYKPL, TMSB4X, SERINC2, TUBB4B, FTL, CD99, ATP6V1H, LRRK2, TMT1A, MT1F, AK4, PGRMC2, DAB2, EPS8, ATM, HADHB, AIP, HSPB8, GALE, SERPINB6, STOML2, RPL21, NDRG1, PRRG4, CYBA, FAM13A, DCXR, ZBTB20, RETREG2, DNAJC19, ATXN10, SLC75A1, PLEKHA5, NET1, KRTCAP3, SPINT2, COX7B, HPS4, GNB2, RNF11, RNF10, SLC25A37, HGD, CCDC14, VBP1, CASP4, EI24, EIF4A2, TOMM70, TCEAL9, HCFC1R1, PFN1, RPSA, TNFAIP8, UQCC3, CD40, RNF145, NUDT4, S100A10, MDM2, C9orf78, EIF3L, PLEKHB2, JADE1, VCAN, SEPTIN11, LMNA, ADAM10, SLC39A4, RNF130, CFH, TMBIM6, HSF1, P4HA1, ANKLE2, GAL3ST1, RAB14, ARID5B, CYBC1, HEBP2, VDAC2, ZNF580, AP1M2, TXNL1, TOB1, PSMD12, MAP1LC3B, CLMB, RARS1, TRIM38, EEF1B2, CREB5, SLC50A1, DNASE2, CAPN2, CCT3, ZFAND6, CERS2, ANGPTL4, RPS19, DEGS1, PDK1, IFNGR2, SAR1A, PRXL2A, IFI16, ACSM2A, BHLHE40, MT1G, UBAC2, GSN, HSD3B7, SCOC, ANXA2, TMED10, EIF3H, CDA, SLC17A3, MVK, DDX21, ERGIC3, ATF3, PNN, CIMAP1B, KCTD3, ATP1B3, ASRGL1, UQCC5, ERO1A, RIOK3, EMC7, ARL5A, PIK3R1, RPS4Y1, RPL36, MT-ND2, MRPL12, ATP5PD, CD24, CD81, ATP6V0D1, SERF2, FGD4, PSMA5, BICC1, MRPS26, ABHD11, CTSD, SLC3A2, MBD4, POLR1D, TCTN1, PFKP, HSDL2, SMIM20, TMBIM4, PSME3IP1, PPA2, ALOX5, LAPTM4B, NME1, DUSP23, ZC3H15, EIF4E, SLC25A4, CXCL14, MAGEF1, NINJ1, NDUFA2, SYNGR2, LAMTOR1, ADM, PPCS, FLNA, TMEM176B, HBB, CDC42SE2, SH3YL1, PBLD, GCSH, ATP5MK, JUN, TMCO1, PRKAR1A, MPC2, TCN2, PROM1, POMP, CD151, SQSTM1, QSOX1, UGT2B7, MRPL1, SDC1, SRP9, MPZL1, KCNJ16, IFI6, VPS25, H1-0, CRIM1, CTSF, RPL7L1, KRT19, UBB, TCEAL4, CD47, SMDT1, PHF14, EGLN3, RPL41, ZNF395, SUMF2, ZNF83, WDR54, PTMA, PPIB, IGFBP3, TMEM167A, MRPL48, TGFBI, COX6C, PPIP5K2, GUK1, DPP7, SLC44A4, HP, RABGGTB, HNRNPR, STMP1, ATOX1, EIF1, MT2A, MRPS7, EID1, SRSF7, DPM2, PDHA1, STOM, CEBPD, SF1, S100A4, ESYT2, FAT1, METTL5, NDUFA1, SDHD, CAV2, COL6A2, ANG, CSDE1, ATP5PB, TKT, LYPLAL1, ENPEP, TTC3, HSPD1, POLR2J3, HPCAL1, MRPL54, CALM1, PSMB8, DBI, S100A16, LRRC41, CCL28, RAB3IP, ISCA1, RCN1, RAB11A, PUF60, TSC22D3, B4GALT1, H2AC6, ADAM9, UQCRC2, TMEM176A, ATP5MF, CLK4, RHBDD2, SUGT1, SMIM3, VTI1B, RAP1A, RNMT, SLTM, EIF2A, CCND1, PMVK, MRPL21, ATP5F1A, DEFB1, JUND, NCOA7, TYROBP, KHDC4, NDUFB1, GCC2, SDHB, TXNIP, DYNC2LI1, RPL12, SAT1, ACADM, RAB13, COMMD7, GLTP, HIBCH, CHMP2B, CCND3, NFKBIZ, COX7A2L, GSTA1, ATP5F1C, NEK6, MACF1, VAMP2, EDF1, MPC1, COA5, SELENOF, GSTM3, GUSB, PAPOLA, MZT2A, IST1, BHMT, GOT1, DARS1, CHCHD10, DUT, HSPA9, SLC16A4, LDHB, TMEM160, COMMD6, LSM5, PSMF1, MDK, NCK1, NBL1, MAT2B, ARPC2, CITED2, KIF21A, SOD2, SSR2, ANKRD36, NDUFS4, VDAC1, FKBP11, NEDD8, UBE2N, HNRNPM, FBXL15, BNIP3, ETFB, NDUFB7, BTF3, METTL26, TPD52, CFI, CAPN12, RORA, TPT1, RPS3, HILPDA, ERGIC2, RBM47, XRCC6, MTDH, SURF1, INSIG2, ACSM2B, SLC25A39, UGCG, EIF4G2, LAMTOR3, SMIM24, PSMB7, IFI27, NOP10, COX7C, LRRFIP1, NUCLEOLIN, PTER, OSTC, CLDN3, COMT, DYNC2I1, ADH5, SEZ6L2, SPCS3, FAM133B, HPN, TMEM91, HLA-E, CNPY3, PLTP, TAF1D, PCBP1, RTL8C, ARPP19, SNX6, RPL10, EVA1A, TMEM45A, HLA-DPB1, UBL5, GTF3C6, FOS, ACTR1B, ACAA2, PPP1R14D, PSMB9, C1S, GYPC, SCP2, TXN2, LEPROT, SDHC, MICOS13, TSG101, PSMC1, DMKN, ZFP36, HLA-B, ACSM5, RTN4, TUBA1B, PDIA3, UQCRFS1, RNH1, CALU, CD63, YWHAB, C1GALT1, OCIAD2, FABP3, NPEPPS, TCEA3, RPS27A, CTSA, GPRC5C, GNG11, C11orf58, CYC1, TPM1, CLPTM1, MTIF3, BIN1, JUNB, S100A13, PTTG1IP, VIM, CCDC47, IFITM2, PLEKHA1, RTF1, HSPB1, GRPEL1, MRPS16, HYI, RGS1, DPCD, CHD9, ERH, MYL9, UQCRQ, DNAJB12, LY6E, TMEM87A, SLC39A1, ATP5MC3, SLC38A1, RPL13A, CLIC4, STMN3, TMED4, ANXA11, PAX2, SHMT2, LGALS1, AK3, ALDH3A2, SYF2, PLOD1, CLDN1, CEBPB, GABARAPL2, TRA2B, SSR3, HEXA, TM4SF1, CNN3, MIF, TMEM50A, MAP3K2, MORF4L1, TERF2IP, TSPO, EGFR, DNAJA2, VAMP8, DNAJB1, ACAA1, ATP6V1D, ILF3, C1RL, TMEM256, LSM3, FAM177A1, DMAC1, ITGB8, RSRC2, GSTK1, GADD45B, ATP5F1D, RPL37A, MRPL20, RPS27L, NDUFAB1, SOX9, IAH1, NUCB2, VEGFA, CUTA, AHNAK, RNF149, MRPL47, SORBS2, TM9SF2, PPFIBP1, SUMO2, FAM50A, RPL7A, CRYAB, VPS13A, MMADHC, AKR1A1, BEX3, TPP1, SLC28A1, RPS12, RNF114, FAM3A, HRCT1, H2AJ, SELENOP, FKBP3, TXNDC12, CDH6, SERPINH1, IFITM3, UFSP2, CD58, MRPL36, KDELR2, PDIA5, CHCHD2, HSBP1L1, LMF2, CRTAP, NDUFA8, PHYH, VMP1, UFC1, SDCCAG8, NMI, CIRBP, MT-ND4, NDUFB6, PRDX4, RPN1, HSPB2, PDK4, ARF4, IL13RA1, MET, CDH2, PXMP2, ODC1, RPLP0, CHMP3, EFNA1, TMEM258, CDK18, S100A11, PLOD3, NAA38, SLC35B2, MRPL3, TIMP1, LSR, CALD1, MED4, ALDOA, PDCD5, CALR, CMC1, ARHGAP29, SH3BGRL, UQCRC1, SRRM1, SDCBP, LAPTM5, SUCLG1, IMPDH2, TYMP, IFNGR1, MOSPD3, FDX1, VMA21, SH3BP2, PMP22, ACTB, REXO2, HHLA2, ADD3, DNAJC1, LMAN2, TACC1, DTD1, SERP1, TAX1BP3, HSPA1B, SREK1IP1, CD68, LARP7, TINAGL1, AK6, S100A2, PRDX3, TFEC, FZD1, CLRN3, TMEM14B, C6orf62, SAT2, TIMM10, NFKBIA, TMCC1, CHURC1, TMEM9, BCLAF1, KRT7, MRPL13, SLC16A3, CAV1, BLCAP, RPL37, MDH1, BIRC3, USP16, ATP6V1G1, UBE2K, COX4I1, ZNHIT1, HSP90AA1, C1R, ATP5PO, RPL5, FNDC3B, REG1A, PRDX2, CLU, GSDMD, ELOB, TIMM17A, PLOD2, CKB, CFAP68, LAMP2, ISCU, TRIM56, TFPI, RACK1, LTAP1, RBM25, LAMTOR5, PSENEN, ARHGAP45, CTSH, ALDOC, CTSZ, AP2B1, IKBIP, YBX3, SRSF2, GBP2, CDK5RAP3, CCT4, MORN2, OFD1, OSBPL9, PPP2CA, SPARC, GNAS, CST3, SUN1, SNX10, DAP, CLTB, MED10, MGST2, SMS, LMAN1, PLAAT3, CMBL, SAA1, MFF, SPAG7, HDGF, EMP3, ATF6B, SLC6A8, CES2, GSTP1, NCOA4, OAZ2, ITM2C, NDUFB10, TMEM140, KGD4, SON, JMJD1C, IER2, AGTRAP, RASSF4, SNU13, TPI1, P4HB, MKKS, NFE2L2, DDX17, ZNG1A, MAL2, PKM, ADIRF, FKBP5, HSP90B1, IVNS1ABP, KDELR1, NDUFB2, NDUFS3, POLD4, APOL2, MUC1, C1QA, APP, TNFRSF1A, EIF4B, AK2, FGGY, CAPN1, SELENOM, RTN3, GALNT11, PNRC1, ESD, CP, APMAP, COX20, LYPLA1, CCDC50, KCTD12, LIPA, ORMDL2, MIOX, CTHRC1, VKORC1, SLC67A1, AKR1C1, DSG2, SERPINF2, H1-2, DLD, PTP4A1, POLE4, YBX1, TRMT112, C1QB, PSMB5, MRPL34, MT-CO2, POLR2L, PEX2, CDHR5, TXNDC17, SNCG, SLC25A5, DDRGK1, HEBP1, MXRA8, COX7A2, PCBP2, RPS29, BSDC1, LSM8, EIF4EBP1, DEPTOR, PEPD, PPP1R3C, RPL4, OPTN, RPS4X, CCDC91, RAB18, GDF15, PPT1, ALDH9A1, PDIA4, THOC7, UQCR10, HEXB, UBE3A, OS9, ORAI3, MXI1, NBEAL1, RPL29, PLAAT4, SRPRB, SYCE1L, TMEM139, ITM2B, BNIP3L, PDIA6, MRPL4, DPP4, KHK, MYEOV, BRI3, ILF2, RAB10, MTMR11, PDHB, CNKSR3, AHNAK2, APOC1, NR4A1, FAM114A1, CNDP2, NDUFS8, NUDC, ARRDC3, KLHDC10, SCAF11, AMN, SRSF8, FNIP1, LYG1, GOLM1, CXCR4, ACTG1, SERPINA1, HLA-DMA, APOL1, NDUFC1, SERINC3, HMGB1, GOLGB1, KRT8, FOSB, STMN1, PTPRM, WSB1, GRHPR, CCDC186, LPCAT3, NDUFV1, CYB5R3, HNRNPA2B1, BBLN, MRPL41, AIFM1, ZFP36L1, ANXA4, MZT2B, KDSR, GLRX, ARHGEF28, CCDC28A, EIF3B
